Paper: PMC8795555
Gene lists read by software from the paper's tables and supplementary files (Rummagene). Names were converted to human gene symbols, whatever the organism studied; row order is not kept.

Column: pnas.2111338119.sd02.xlsx-6_modifications_HCT116_EP-Unnamed_4
Genes (20): ACTB, ALDOA, ANXA6, CANX, CCT5, ENO1, GAPDH, H2AC20, H4C1, HSP90AB1, HSPA5, LDHA, LDHB, PDIA4, PGAM1, PRKDC, PRRC1, SLC25A5, ST13, YWHAZ
